Paper: PMC9964574
Source: Rummagene, which extracts columns of genes from supplementary tables. Genes are given as human symbols even where the study used another organism, and not in the table's order.

Column: jfb-14-00057.nxml--Formulation_Code; jfb-14-00057.nxml--Code
Caption: obtained by the particle size analyzer of 143.3 ± 24.9 nm, as shown in **Table 4**  PS, ZP, PDI, and EE% values for the prepared formulations of CLR-loaded niosomes (mean ± SD, n = 3)F1F2F3F4F5F6F7F8F9
Genes (7): F2 F3 F7 ATP5PF F8 F9 F5
